Paper: PMC11167707 (part 5 of 5)
Source: Rummagene, which extracts columns of genes from supplementary tables. Genes are given as human symbols even where the study used another organism, and not in the table's order.

Column: JCMM-28-e18392-s006.xlsx-corr_lnc_with_mRNA_dow_R_0_8-DNAH17_AS1
Genes (6): DNAH17, GJC2, KLK6, LDB3, NKX6-2, SLC5A11

Column: JCMM-28-e18392-s006.xlsx-corr_lnc_with_mRNA_dow_R_0_8-CELF2_DT
Genes (154): ABCG8, AKAIN1, ANKRD30B, ANKRD34C, ARHGAP44, ATOH7, ATP2B3, B3GNT4, BHLHA9, C1QL3, C4orf50, CA7, CACNA1B, CACNG3, CALHM1, CARMIL2, CARTPT, CBLN2, CCKBR, CDH9, CHRM1, CHRNA2, CIDEA, CLEC2L, CNGB1, CPNE9, CREB3L3, CYP4X1, DDN, DLGAP2, DNAJC5G, DRD1, DRD5, EIF4E1B, EMX1, EPHA8, FADS6, FBXO40, FSTL5, GABRA5, GABRA6, GALNTL5, GALNTL6, GLP2R, GNG13, GNG3, GOT1, GPR21, GPR22, GPR26, GPR52, GPR6, GPR61, GPR78, GPR83, HBQ1, HCN1, HIPK4, HRH3, HTR1A, HTR1E, HTR2C, HTR3B, HTR5A, KCNB2, KCNC2, KCNG3, KCNH5, KCNS2, KCNV1, KIF12, KLHL1, KLK5, KLK7, KRT222, KRT31, LCN15, LRTM2, LYPD8, MAL2, MARCHF11, MAS1, MATK, MCHR2, MICU3, MPPED1, MTUS2, MYADML2, NAPB, NEUROD6, NPBWR1, NPM2, NSF, NWD2, OLFM3, OPRM1, PABPC1L2A, PABPC1L2B, PNMA5, PNMA6F, PPP3CB, PPP3R1, PPP4R4, PRKCG, PROKR2, PRRT1, PRSS3, PTER, PYDC1, RBP4, RFPL2, RTN4RL1, RXFP1, RYR2, SDR16C5, SH2D5, SLC22A9, SLC26A8, SLC35F3, SLC38A8, SLC60A1, SLC6A7, SLC7A4, SMIM10L2B, SMIM43, SMPX, SNCG, SOHLH1, SOWAHB, SPATA31C1, SSTR1, SSTR3, SSTR4, STAR, STYK1, SYCE1, SYT10, TAFA2, TBR1, TCERG1L, TESPA1, TMEM132D, TMEM215, TMEM275, TPH2, TRHDE, TRIM72, TUBA8, UNC13C, VIP, VWA7, WNT10B, WSCD2, ZNF831

Column: JCMM-28-e18392-s006.xlsx-corr_lnc_with_mRNA_dow_R_0_8-KLHL30_AS1
Genes (57): ABCG8, ANKRD30B, ANKRD34C, BHLHA9, C17orf107, CALHM1, CDH9, CNGB1, CPNE9, DNAJC5G, DRD5, EIF4E1B, EPHA6, FADS6, FBXO40, GABRA6, GALNTL6, GPR149, GPR21, GPR52, GPR6, GPR78, HIPK4, HTR1E, HTR2C, HTR3B, KCNG3, KIF12, KLK5, KLK7, KRT222, LCN15, MAS1, MCHR2, NPBWR1, NPHS1, NWD2, OPRM1, PABPC1L2A, PNMA5, PNMA6F, PROKR2, SLC22A10, SLC22A9, SLC26A8, SOWAHB, SPATA31C1, SPPL2C, SSTR3, SSTR4, STYK1, SYCE1, SYT10, TNNT2, TPH2, TRIM72, ZNF831

Column: JCMM-28-e18392-s005.xlsx-miR_down_-mRNA_UP-mRNA; JCMM-28-e18392-s005.xlsx-correlated_lnc_up_-mRNA_UP-Mrna
Genes (52): ADORA3, ARHGDIB, ARL11, C1QC, C1orf162, CACNA2D4, CD300A, CD300LF, CD37, CD53, CD74, CD86, CSTA, CTSS, CYBA, ECSCR, EEF1B2, FCER1G, FCGR2A, GNGT2, GPR65, HAVCR2, HOXC11, ITGB2, KYNU, LAIR1, LAPTM5, LAT2, MS4A4A, MS4A6A, MS4A7, NCKAP1L, RPL19, RPL27A, RPL32, RPL35A, RPL9, RPS14, RPS15A, RPS16, RPS29, RPS3, RPS3A, SERPINA1, SIRPB2, SLC7A7, SNX20, SYK, TLR8, TMEM106A, TNFSF8, VSIG4

Column: JCMM-28-e18392-s001.xlsx-miR_UP_-mRNA_down-mRNA
Genes (135): ABCG8, ADAP1, AKAIN1, AKAP5, AMER3, ANKRD34C, APBA1, ATCAY, ATP2B3, C1QL3, C4orf50, CA7, CALHM1, CAMK1G, CAMKK1, CARTPT, CDH9, CDKL5, CES4A, CHRM1, CNGB1, CNNM1, CPEB3, CPLX2, CSMD3, CUX2, DDN, DLGAP2, DLX6, DNAJC5G, DNM3, EPHA6, FAM153A, FAM163B, FBXO40, FGF9, FRMPD4, FSTL4, GABRA1, GABRA6, GABRG2, GABRG3, GFOD1, GLP2R, GLS2, GLT1D1, GNG3, GPR26, GPR78, GPR83, GRIN3A, GRM4, HCN1, HIPK4, HOOK1, HRH3, HTR1A, HTR2A, HTR2C, HTR3B, IPCEF1, IQSEC3, JPH3, KCNAB2, KCNC2, KCNH5, KCNJ12, KCNK12, KCNS2, KIAA0513, KLHL1, KLK5, KLK7, KRT222, LRRC7, MAP3K9, MAPK9, MAS1, MIPOL1, MPP7, MPPED1, MTUS2, MYT1L, NAPB, NEFM, NKAIN2, NPBWR1, NRIP3, OPRM1, PABPC1L2A, PABPC1L2B, PAK1, PCDH12, PCP4L1, PEX5L, PPP3R1, PRKCG, PRMT8, PTER, PYDC1, RAB3C, RASGRF2, RXFP1, SAMD12, SDR16C5, SEC31B, SLC12A5, SLC30A3, SLC60A1, SLC6A17, SLC6A7, SMIM10L2B, SNCA, SNCG, SOHLH1, SOWAHB, SSTR3, ST8SIA5, STAR, STXBP1, SV2B, SVOP, SYN2, TESPA1, TMEM144, TMEM215, TPH2, TRHDE, TRIM72, UNC5C, VSNL1, VSTM2A, WNT10B, WSCD2, ZNF831

Column: JCMM-28-e18392-s001.xlsx-correlated_lnc_down_-mRNA_down-mRNA
Genes (137): ABCG8, ADAP1, AKAIN1, AKAP5, AMER3, ANKRD34C, APBA1, ATCAY, ATP2B3, C1QL3, C4orf50, CA7, CALHM1, CAMK1G, CAMKK1, CARTPT, CDH9, CDKL5, CES4A, CHRM1, CNGB1, CNNM1, CPEB3, CPLX2, CSMD3, CUX2, DDN, DLGAP2, DLX6, DNAJC5G, DNM3, EPHA6, ERMN, FAM153A, FAM163B, FBXO40, FGF9, FRMPD4, FSTL4, GABRA1, GABRA6, GABRG2, GABRG3, GFOD1, GLP2R, GLS2, GLT1D1, GNG3, GPR26, GPR78, GPR83, GRIN3A, GRM4, HCN1, HIPK4, HOOK1, HRH3, HTR1A, HTR2A, HTR2C, HTR3B, IPCEF1, IQSEC3, JPH3, KCNAB2, KCNC2, KCNH5, KCNJ12, KCNK12, KCNS2, KIAA0513, KLHL1, KLHL32, KLK5, KLK7, KRT222, LRRC7, MAP3K9, MAPK9, MAS1, MIPOL1, MPP7, MPPED1, MTUS2, MYT1L, NAPB, NEFM, NKAIN2, NPBWR1, NRIP3, OPRM1, PABPC1L2A, PABPC1L2B, PAK1, PCDH12, PCP4L1, PEX5L, PPP3R1, PRKCG, PRMT8, PTER, PYDC1, RAB3C, RASGRF2, RXFP1, SAMD12, SDR16C5, SEC31B, SLC12A5, SLC30A3, SLC60A1, SLC6A17, SLC6A7, SMIM10L2B, SNCA, SNCG, SOHLH1, SOWAHB, SSTR3, ST8SIA5, STAR, STXBP1, SV2B, SVOP, SYN2, TESPA1, TMEM144, TMEM215, TPH2, TRHDE, TRIM72, UNC5C, VSNL1, VSTM2A, WNT10B, WSCD2, ZNF831
